Gene lists read by software from the paper's tables and supplementary files (Rummagene). Names were converted to human gene symbols, whatever the organism studied; row order is not kept.

Genes (6): F7, F2, F3, F8, F5, ATP5PF
Column: main.nxml-Table_2-Formula

Paper: PMC10992714
